Source: Rummagene, which extracts columns of genes from supplementary tables. Genes are given as human symbols even where the study used another organism, and not in the table's order.

Genes (5): APTX, GAPDH, NANOG, POU5F1, SOX2
Column: 41420_2025_2723_MOESM4_ESM.xlsx-primers-Gene_category

Genes (12): APEX1, APTX, FEN1, MAP2, NANOG, PARP1, PAX6, POU5F1, SLC17A7, SOX1, SOX2, XRCC1
Column: 41420_2025_2723_MOESM5_ESM.xlsx-Sheet1-Name

Paper: PMC12552585
